Source: Rummagene, which extracts columns of genes from supplementary tables. Genes are given as human symbols even where the study used another organism, and not in the table's order.

Genes (149): SLC25A11, TASOR, STT3A, RIF1, PTPN13, AKAP8L, ACACA, YEATS2, AMOT, GLUD1, MDN1, SSR1, EARS2, VPS11, MYO1D, SLC25A13, TRIM33, WDR5, ATP5F1C, NCAPG2, KIF7, ULK1, POLR2E, LBR, TBK1, TTC28, DTNA, CHUK, RBM45, PDHX, FAF2, IQGAP1, SMCHD1, IFT172, WDCP, GTPBP4, SLC25A25, OTUD1, TNIP2, HK1, INTS8, SEC16A, MMS19, AMBRA1, RANBP2, COP1, TTC27, TUBB6, VWA8, DYNC1H1, IRAK1, TSC1, CROCC, VPS13B, KAT2A, RNF20, UTRN, USP7, OPA1, MAD2L1, IQGAP3, TLCD3A, KIF5B, TBKBP1, PIK3R4, PTPRF, TIMM50, SAMM50, DLAT, PHKA1, GCDH, TAX1BP1, TRIM32, VBP1, NUP107, SNTB2, LGALS3BP, MTOR, ZMYM4, TBC1D2B, CAD, NLRX1, TUBGCP6, NUP214, RPTOR, ZMYM2, ACSL3, SLC25A12, TPR, PI4KA, VPS18, CCDC85C, PFKP, TRIM24, AHCTF1, DMXL2, CTR9, PYCR3, SUN1, NUP160, PFKM, TRIM27, ALDH1L2, NUP188, RPL8, SNX9, USP9X, PFKL, SLC27A4, SUPT5H, ZMYM6, NDUFA12, MED23, PDHB, PIGT, CAPZB, TAF4, CHCHD3, NDUFA10, RAD50, NDUFA9, FAR1, IFT140, RB1CC1, BRCA2, VPS16, PDHA1, TUBG1, NUP98, SLC25A22, SLC16A1, RFC4, RNF40, MYO19, JAK1, RFC5, SMARCA4, TUBB4A, STAG2, BAG2, VPS33A, MTA2, PTPN23, PEX1, TBC1D9B, MTX2, CEP55, KANK2, TUBGCP2
Column: mmc2.xlsx-SINTBAD_interactome-Unnamed_1
Caption: list of the high-confidence interactors and the complete mass spectrometry dataset is given in **Table S1**  Table S1. The SINTBAD Interactome, Related to Figure 5

Genes (887): DCTN1, FKBP8, NAT10, FASTKD5, NPM1, HNRNPF, PIGT, SSRP1, SEC16A, PCNT, NOMO2, ATP5PB, HSPA6, CAD, KIF2A, RPS16, ALDH1L2, UBB, ALG1, UMPS, TIMM44, HSPA9, OXA1L, YWHAH, KEAP1, S100A8, RPL36, KPNB1, MAGED1, MSH2, MRPS27, SLC25A25, PURA, RPS4X, XPO1, ATP5PD, CLIC1, PANK4, DEK, ABCD3, KPNA2, PEX11B, AP2B1, SLC35E1, ALDH3A2, PTBP1, HSPA1A, NAMPT, SYNCRIP, HNRNPH1, FLNA, XRN2, RNF213, UQCRC2, EBNA1BP2, TBC1D2B, IARS2, MTDH, NMT1, AMBRA1, NAP1L1, SRSF3, GTPBP10, RALA, TUT4, IGF2BP2, RBMX2, ESD, CCT5, HSP90B1, RPLP1, L2HGDH, PC, PSMD3, CAPRIN1, PRPF6, RPN2, TUBB4B, CDK1, GSS, PABPN1, DHX37, DDX20, NTPCR, NCAPD2, HAUS4, MAEA, HK1, RPL5, CALR, TSC1, MAP7D1, EIF2S1, KIF7, CCT3, CLPTM1L, WDR19, DNAJC11, RCC2, UBAC2, MTOR, MYO1B, NDUFS3, GTPBP1, EMC8, XPNPEP3, RER1, RBM39, ICMT, CEP250, ISOC2, AKAP9, GCN1, NOC4L, YWHAQ, RPLP0, RTCB, SLC25A12, ARCN1, ECH1, SRP72, POLR1A, AAAS, ZNG1A, RPS3A, RPL26, MKRN1, CBS, SKIC3, TSR1, PHKA1, EDC4, RRP1, STT3B, LARS1, ATP5F1B, BSG, C8orf33, TRIM28, DSTN, NOLC1, HAUS6, ALDH18A1, RHOT1, SLC27A4, RFC3, HERC2, ESYT2, NSUN2, HNRNPR, PPP2R1A, SPTLC1, MOV10, NLRX1, LTN1, IPO9, PCMT1, CRBN, TOMM70, GLUD1, TBC1D9B, LYAR, PRDX1, SNTB2, TUBB4A, AP3D1, CFL2, GRB2, RAN, RPL10, MYBBP1A, EPRS1, TAMM41, RPL15, ATG13, MRPL40, OBSL1, GK, PCMTD2, ACSL3, RUVBL2, OBI1, NONO, OTUD1, DNAJC10, FLII, SND1, THEM4, GNL3, AP2A1, PFKP, ARHGEF2, LAP3, EXOSC9, BTAF1, IPO7, TUBGCP4, RPL29, EIF3D, SRRM1, THEM6, TRIM27, PI4KA, POLR1C, RPL11, ACAD11, SFXN4, NOP16, TUBGCP6, EFTUD2, DMXL1, AGK, SLC25A13, NCAPD3, SLC25A3, GATD3, GAPDH, RPS11, SAMHD1, DKC1, SDF4, CTPS1, AUP1, DHX15, CYFIP1, DDX21, SUPT16H, TBL2, RSL1D1, DHX36, ADAR, GART, H4C1, USP34, PUM1, TFAM, RPS13, GLS, IQSEC1, TUBG1, MAP1B, AK6, CHEK1, AKAP8L, AIFM1, TSLIG3A, SCO1, HNRNPUL2, RPL18A, RPTOR, CASP14, HEATR1, KIF2C, TRAPPC5, SMC1A, CHCHD3, ERLIN1, RTEL1, RPS5, TMTC3, MAGED2, DNAJA3, VDAC2, VCP, IRS4, ALDH1A2, HAX1, PRDX2, KIF5B, IDH2, PSMD2, PSMB5, RAF1, COPG1, SERBP1, CSE1L, CSDE1, SDF2L1, PFKM, DCAKD, DDB1, ERAL1, H1-10, NUP93, PTDSS1, RPL13, RPL31, COX15, PHKB, PCMTD1, STK4, RPS25, MRPS26, AIMP1, RBMX, PSMD12, RPS15A, SLC25A11, TUBGCP5, MRPS7, IGF2BP1, TBL3, CCT7, PWP2, NF1, CKAP4, PPP6R2, PCK2, IMPDH2, GSTP1, RCN1, GTF3C3, RPL23A, IARS1, WDFY3, MCCC2, GHITM, G3BP1, EEF1B2, RPL18, TMPO, CCT6A, RPL7A, EXOSC10, ILF2, HLA-B, DARS1, IKBKG, PYCR3, TUBA1A, POLE, ANXA2, MIOS, TUBB2B, TUBA1C, RPL9, WDR5, RSAD1, DRG1, RANBP2, VPS11, YWHAE, CKAP5, RPL22, SERPINH1, DHX30, RFC5, ZYG11B, DDX10, SMC3, TLCD3A, C1QBP, NDUFB10, DNAJA1, EIF3B, ACACA, EARS2, HSPA4L, TIMM50, PES1, SF3B2, DNAJA2, TECR, NOP56, RPL19, AZI2, EXOSC4, COPB1, RUVBL1, HSPA4, YWHAG, STT3A, MRTO4, SRP68, NT5DC2, WDR36, HERC5, CTH, XRCC5, GEMIN4, ABCB7, RPL34, UBE3C, WDR6, DDX3X, AFG3L2, ERLIN2, TTC28, VPS16, NPEPPS, USP39, SON, GOLIM4, TMEM33, HSPA8, EIF5B, YME1L1, MYO19, QPCTL, CHP1, RPS18, ACTG1, EEF1G, TCP1, WDR11, VPS4A, TARBP1, PDHA1, H3C15, SSR1, PMPCA, IFT172, SDHA, ARFGEF1, RPS3, WDR12, EIF2B3, RPL30, EXOSC7, EML4, SMC4, PTPRF, HACD3, PRPF4, RPL12, ECPAS, SPTAN1, TUBGCP2, GSTM3, TBK1, SLC30A9, RCN2, TIMM23, IRAK1, SLC25A22, UBAP2L, COPA, ACOT7, UNC45A, TIMMDC1, NAA50, ARHGAP19, CDIPT, MDN1, SEC13, PHB2, CAPN1, VPS13B, HNRNPAB, DNAJC13, MTHFD1, SACM1L, TSC2, FAR1, SRPRB, FBXO22, TRIP6, PRPF8, CDK5RAP2, PRMT2IP, PPIA, CCDC127, DHCR7, KLHL22, RPL27, TRIM32, XPO5, RBM28, CCT2, PCNA, COP1, CLPX, RPS26, EMC1, MAP4, HSD17B11, PDIA6, NOP14, NAP1L4, DCUN1D5, TMEM177, PSMC5, GTF2I, PHF6, PRPSAP1, POLR2B, TUFM, NFXL1, VWA8, DIMT1, NCLN, HADHB, EIF2S3, ELAVL1, CAND1, HNRNPA1, COQ8B, DDX1, DOCK7, HADHA, IQGAP3, SCFD1, ACLY, DHX57, SKP1, MYO1D, ACAT1, CCT8, POLD1, CNOT1, SKIC2, USP54, POLDIP3, TFG, RPS23, U2AF2, MTHFD1L, ETFB, PSMB6, RPL27A, RHOT2, FLNB, RPS8, VIM, EIF6, ATP1A1, FAF2, PPP6R3, STIP1, MAGT1, MDH2, NUP210, MRPS34, DLD, CBR1, LRPPRC, POLRMT, TRAF2, HNRNPU, RPL36A, RPS12, IGF2R, ILF3, HACL2, EEF2, POLR2A, CDC45, KPRP, ALDH2, PGAM5, LPCAT4, ANKHD1, RFC4, CDC42EP1, CNP, PDHB, CANX, MOCS3, RPL21, SNRPA1, MMS19, PDHX, MRPS22, NOP2, AFG2A, MCM3, PSMC2, GANAB, ATP2B1, CLASP2, GTF3C1, IGHMBP2, CSNK1A1, MCM7, ANKRD27, TUBB6, GRWD1, RPS2, LARP1, PSMC1, AP2A2, RPS7, HK2, TKT, DDX24, NCAPG2, AMOT, PLS3, RPS19, UBR4, DYNC1H1, ABHD16A, ZNF598, MGAT2, RPL13A, HAUS3, HSP90AA1, PARK7, DTNA, CEP55, USP9X, FAM120A, SLC35B2, TRABD, IQGAP1, EXOC4, TBKBP1, RACK1, KTN1, RPL24, PRDX4, CPT1A, COLGALT1, MTREX, GSTM2, NUP205, SEC63, NOP58, SUCLA2, RPL17, GIGYF2, DLAT, EIF4A1, TRAPPC8, ULK1, PRDX3, BAG2, RPN1, DDX6, OPA1, AIMP2, KARS1, SART1, SARS2, AARS2, TPI1, RB1CC1, RPL23, MRPS2, MSH6, YBX3, FASN, XRCC6, RIOX2, SLC25A1, RPSA, DNAJC7, SRRM2, CLINT1, DMXL2, UPF1, IFT140, CCAR2, TRMT1L, GCDH, RBBP4, SNRPB2, KANK2, HELLS, ARMC6, KNTC1, PRKDC, MRPS18B, TFB1M, DLST, HNRNPUL1, PDIA3, TMEM126B, VBP1, PELO, SACS, DNPH1, TOMM20, ATP2A2, FHL1, NUSAP1, POP1, ASNS, NAA15, CKMT1A, HSPH1, ACOT9, PRPS1, HNRNPM, CLPB, DDX39A, CHLSN, TRIM24, HSPD1, TTC27, PNN, FABP5, RAD50, TAX1BP1, RRBP1, TRAP1, TARS1, MYO9B, WDCP, RARS1, CNBP, RTRAF, RPL6, DHRS7B, CALCOCO2, SAMM50, FANCI, SBF1, HNRNPD, CCDC85C, NOB1, DHX9, AP2M1, MRPL4, ESYT1, PHB1, PABPC4, GALK1, DDX5, COPG2, CDC5L, GLG1, RPS27, NUP188, PTPN23, PSMC4, ACADM, SSB, CPSF2, PTPN1, DSP, STAU1, RPS14, STAT3, LETM1, RPL10A, PDS5A, DIS3, MAP7D3, DPM1, ABHD14B, RPLP2, NDUFS1, P4HB, DDX17, RPL8, CCT4, YWHAB, SHMT2, PYCR2, PLEC, WDR3, IGF2BP3, PEX1, PARP1, ATAD3A, ATAD3B, PYGL, DARS2, DDX54, TNIP2, TRIM65, SEC22B, DDOST, DNAJB6, DNAJB12, DHCR24, GPN1, UTRN, UBA1, CAP1, FTSJ3, FARSA, MRPS23, POLR1B, EIF4G2, PKM, RBM14, YBX1, ARF4, ETFA, PDF, ELOA, SRPK1, VPS13C, ENO1, RPS24, YWHAZ, SART3, PIK3R4, SCO2, YTHDC2, TMEM41B, NIFK, GEMIN5, ASPH, GOPC, HNRNPA2B1, WDR18, RPL3, EEF1A1, XPOT, SLC25A6, ANAPC1, RPL32, ATP5F1A, NUBP2, PCBP1, DDX27, RPL7, ALDH1B1, SLC3A2, SRPK2, GRN, PDLIM7, TUBB, HSD17B12, TRAM1, TAGLN2, SFPQ, POLR2E, PLRG1, UBR5, MAPK1, TRIM33, SLC25A5, DDX41, NUCLEOLIN, PHGDH, HSD17B4, MYCBP2, HSPA5, GTPBP4, YTHDF2, GFPT1, RPL28, DDX23, SLC1A5, SFXN2, RPL14, TARS2, MYH10, HACD2, RPL35A, POMGNT2, P3H4, FANCD2, CKAP2, TOP1, MOGS, COQ8A, TYMS, HARS1, VPS33A, CLTC, MAD2L1, SNRNP200, CIP2A, RPS17, EIF4G1, FKBP4, WDR7, LPCAT1, NEMF, EMD, HSP90AB1, LGALS3BP, NCAPG, SEC61A1, TP53, PABPC1, ZC3HAV1, RPS9, LYPLAL1, PNO1, SMC2, SLC16A1, RPS6, COPB2, TUBGCP3, PFKL, HSPB1, USP5, MTX2, ELP1, VPS18, HSDL1
Column: mmc2.xlsx-cytosolic_fraction_CF-Gene_names
Caption: list of the high-confidence interactors and the complete mass spectrometry dataset is given in **Table S1**  Table S1. The SINTBAD Interactome, Related to Figure 5

Genes (621): SMC3, HNRNPA2B1, CUL1, KIF11, INTS6L, NOP58, RPS13, TFIP11, RBM28, TGM3, ATP5F1B, RPL9, NDUFA9, RBFOX2, MTHFD1L, DHX9, ATP13A1, RPL13A, VCP, PSMA7, RPS9, ATP2A2, LARS1, PUM1, DNAJC11, EIF4A1, GSTP1, PIK3R4, HSP90B1, TUFM, AQR, EPB41L2, RPSA, SRSF3, LGALS3BP, ACADM, VPS33A, RBM39, RPS8, NAA50, ACTG1, PCNA, CAND1, DDX5, DBN1, HSPA4, LDHB, KHSRP, NUCLEOLIN, LMNB2, TUBB, EXOC4, DMD, TRIM32, NPM1, SMC1A, TP53, HNRNPH3, EPB41L3, IARS1, ABCF2, MRE11, PYCR2, HK2, FAR1, NKRF, DYNC1H1, ATAD3B, MYO1D, CTNND1, TMEM33, RPL15, RPL5, NDC1, CAD, TMTC3, XRCC6, CKMT1A, ICMT, STT3A, TIMM50, RPS3A, NDC80, NOP56, HNRNPA0, MDN1, HEATR1, RAD21, CHCHD3, DDX21, CCT8, RB1CC1, RECQL, HDAC1, RCN2, PELO, RANBP2, SMC4, AAAS, CHD4, CANX, SRSF1, PFKFB3, DHX33, FANCI, HACL2, SNRNP200, KPNA2, NUP133, SLC25A6, HNRNPA3, YWHAG, TRIM24, ZMYM2, LAS1L, CAPZB, PRPF6, ANXA2, NONO, SLC25A5, S100A9, DPM1, DLAT, H4C1, CBX3, ALDH18A1, MCM7, HSP90AB1, EEF1G, PDHA1, UTRN, RPL18A, SFPQ, DHX15, MED23, IQGAP1, NUP214, SAFB, CLPX, PRDX1, DNAJA1, HNRNPR, RUVBL1, KANK2, VWA8, PHB1, CCT5, SART1, PFKL, IKBKG, ACAD9, FUBP1, COPA, MYO19, WDR5, PFDN2, TRIM21, PLEC, NDUFA5, NCAPG2, ZC3HAV1, SMARCA4, CORO1C, SLC27A4, FLNB, CASP14, HNRNPA1, GNL3, INTS6, SPDL1, PUF60, PML, CPSF1, NUP188, RPL17, VDAC1, UQCRC2, CDK1, FLNA, KIF7, YME1L1, DNAJC10, NSUN2, SUN1, GRN, PELP1, AP2B1, USP7, HNRNPU, IQGAP3, DDX39B, NUP107, PRPS1, YBX3, SPCS2, PFKM, GSTM3, SDHA, LBR, NUP160, MTA1, ERCC2, ZC3H11A, ELAVL1, SUPT5H, INTS8, MSH6, MTX2, TRIM28, CCT6A, WDR6, TBKBP1, P4HB, SHMT2, EEF1D, ACTN4, IPO7, HDAC2, SMC2, SF3A3, HNRNPH2, GATAD2B, RPS5, RPTOR, EEF2, DHX37, IARS2, FAF2, PPIA, MSH2, CYFIP1, SND1, CALM2, POLR2B, JUP, PTCD3, SUGP2, CPSF2, KPNB1, DDX23, PHB2, CCT2, MCM5, SRRT, UPF1, DSG1, MYO1C, PRKDC, SMPD4, CPSF7, GLUD1, TUBGCP3, FARSA, TRIM27, MDH2, WDR33, PCBP1, ZYG11B, NCAPD3, PGAM5, ZC3H14, NDUFS2, SMCHD1, LDHA, DTNA, MTCH2, SRSF9, CHD1L, NDUFA10, SNX9, RGPD5, ECSIT, SAMM50, NDUFA12, NUP155, ATP5F1C, CALCOCO2, TMEM209, HK1, CSDE1, VDAC2, SYNCRIP, PCMT1, HBS1L, CROCC, CTBP2, FUS, IGF2BP1, RPL10A, DDX17, ABCD3, NUP93, NCAPH2, BRCA2, GCDH, HSPD1, TRAP1, ACSL4, MYH9, KIF5B, PDHX, RCC1, LMNA, GTPBP4, CRNKL1, SNTB2, SLC25A3, RBM22, SLC25A12, TARS2, SLC25A13, GTF2I, RPL10, HELLS, IFT140, MOV10, DSC1, DDX3X, ALDOA, RPLP0, ZMYM4, AZGP1, RAD50, COPB1, DSP, ZFR, NUP98, DDX39A, JAK1, HNRNPUL2, CREBBP, XRCC5, COQ8A, HSPA9, PNN, MAU2, GCN1, CHERP, KAT2A, GPI, PABPN1, YWHAE, NDUFV2, DNAJA3, DDX19A, HNRNPM, GRB2, ENO1, TSC2, RNF20, BAG2, STAG2, SMC6, HNRNPAB, ERLIN2, RIF1, HNRNPF, U2SURP, PAF1, HADHA, MCM4, AHCTF1, S100A8, POMGNT2, RPL21, RPL7A, NOP2, HNRNPH1, KTN1, MCM3, USP9X, EMD, U2AF1, NDUFS3, DNAJA2, SMARCA5, GTF3C1, RFC5, NACA, NDUFB10, FNBP1L, FASN, PARP1, DHX30, RPN2, MED16, CTBP1, PIGT, EIF4A3, NXF1, EFTUD2, POLDIP3, HNRNPDL, ACSL3, NDUFV1, KIF4A, DYNC1I2, SMARCA1, HSP90AA1, CCAR1, C1QBP, RAN, RPN1, PDHB, ADAR, COPG1, ATP1A1, RPL7, RBBP4, AGPS, CDC45, PGK1, GTF3C3, ACAT1, NVL, CNP, DLD, MATR3, SFXN1, XAB2, MTHFD1, MTA2, DNM2, AIFM1, NBN, DCD, NEFM, DIS3, SLC25A22, RBMX, HSPA1A, TARBP1, LMNB1, SSB, NUP153, CCDC85C, RPL24, RFC3, MTREX, MYBBP1A, RNF2, HNRNPL, PYGM, BLMH, TUBG1, GAPDH, BTAF1, TECR, MAD2L1, YWHAZ, PLK1, RPLP2, TMEM201, RADX, DOCK7, KIF2A, RACK1, GFPT1, TIMM29, AKAP8L, CHEK1, SLC25A1, ELMO2, PTPN13, RPL11, ADNP, XRN2, SAMHD1, PKM, TTF2, THOC2, HSPA8, RPS19, RFC4, RPS3, RPL8, VIM, HNRNPUL1, TUBB4B, PHGDH, NUDC, GSTM2, SUPT16H, CHCHD6, EPRS1, SNW1, PFKP, RBM45, TSC1, PABPC1, PRPF40A, SLC16A1, LARP1, TAF4, IPO4, IGF2BP3, PCNT, RFC2, YEATS2, NDUFS1, TASOR, EEF1B2, LRPPRC, IRS4, PYCR3, EIF3B, SMARCC1, AP2A1, SFXN4, SSR1, EXOSC10, NEFL, HNRNPD, SF3B6, CTR9, PRDX2, ILF3, POLD1, MCM2, CCT4, POLR2A, IRAK1, CBR1, OGT, YBX1, CDC16, PABPC4, TUBB6, PRPF4, PRPF8, STOML2, DCTN1, CS, VBP1, SLC25A11, UBB, CCAR2, TKT, TCP1, DDOST, PLRG1, FKBP8, RUVBL2, IFT122, CAPZA1, AMOT, ZNF326, SF3A1, SPTBN1, CTPS1, WDR19, FABP5, CLTC, TPI1, SPTAN1, COP1, CPSF3, XPO1, MCM6, KPRP, NUP205, UNC45A, PTBP1, RANGAP1, AGK, CDC5L, RDX, PIK3R1, ELP1, IMPDH2, ATP5F1A, ACLY, DDB1, CSRP2, RPL18, HSPA5, MYH10, RPL31, EMC1, CCT3, CHUK, SPTLC1, TUBB2B, PPP2R1A, AFG3L2, HSD17B4, KHDRBS1, HCFC1, RTCB, UBA1, U2AF2, PI4KA, SF3B2, TPR, POLR2E, VPS18, CDC42BPA, CCT7, PDS5A, EEF1A1, TARDBP, FASTKD5, ILF2, TUBGCP2, MYO1B, RBM14, CEP55, RNGTT, RBM15, SFXN2, ZMYM6, RNF40, TMPO, SEC16A, EIF6, TRIM33, ATAD3A, DARS1, TBK1, ABCB7, SON
Column: mmc2.xlsx-nucl_insol_fraction_NF-Gene_names
Caption: list of the high-confidence interactors and the complete mass spectrometry dataset is given in **Table S1**  Table S1. The SINTBAD Interactome, Related to Figure 5

Paper: PMC6710720
